Gene lists read by software from the paper's tables and supplementary files (Rummagene). Names were converted to human gene symbols, whatever the organism studied; row order is not kept.

Genes (6): GSK3B SOX5 MEF2C EDN1 ACAP2 NEDD4
Column: awad025.pdf-8-Gene

Paper: PMC10316770
